Paper: PMC6679692
Gene lists read by software from the paper's tables and supplementary files (Rummagene). Names were converted to human gene symbols, whatever the organism studied; row order is not kept.

Column: NIHMS861030-supplement-2.xlsx-Sheet1-Supplementary_Table_3_Genes_that_are_enriched_with_SSM
Caption: disease gene loci identified 64 genes that are predisposed to SSM (Fig. 2a left, **Supplementary Table 3**)
Genes (63): CCM2 GH1 SGCE NF1 BBS1 MED12 HMBS EVC MTM1 COL11A1 SLC2A2 PMS2 ATP7A VPS13A CYBB BRCA1 COL4A5 SPINK5 NEB NF2 COL7A1 COL2A1 PKP1 CUL3 LAMA2 MLH1 WRN RPGR RB1 PDCD10 DMD PRKD2 ENG DARS2 PRKAR1A SURF1 FANCG LAMP2 COL6A2 BRCA2 KRIT1 CHD7 FANCA OFD1 NIPBL VPS33B SPAST ATM WDR45 FECH COL5A1 PHEX L1CAM BTK COL1A1 TSC2 MSH2 TCIRG1 FLCN COL3A1 EXT1 TTC8 CHM
